Paper: PMC7403317 (part 5 of 10)
Source: Rummagene, which extracts columns of genes from supplementary tables. Genes are given as human symbols even where the study used another organism, and not in the table's order.

Column: 41598_2020_69905_MOESM5_ESM.xlsx-3_2-Unnamed_24
Caption: MIR205HG and PCAT18 in both cohorts (R > 0.3 p-value < 0.05) (Supplementary data **3.1**)  Supplementary Data 3
Genes (94): AIMP1, ANKRD24, ANO9, ARMC12, ASB13, ASB16, ATP9B, ATPAF1, B9D1, BBS4, BCDIN3D, BCL2, BTBD8, C11orf52, C12orf60, C17orf75, C1orf56, C5, CCNB3, COQ10A, CPLX1, CYB5D2, DCP1B, DCPH1, DIS3L, EFCAB7, ESR1, F8, FAM120C, FAM227B, GATA3, GDI1, GLS2, HDHD2, HSBP1L1, ICE2, LMNTD2, LRRC49, MED13L, METTL27, MPI, MROH8, MRPS30, MTFR1L, MYCBPAP, MYL5, MYO18B, NAF1, NICN1, NT5C3B, NT5M, NUDT6, OARD1, ODAD3, P4HTM, PCP2, PIGV, PLD6, POMGNT1, PRIMPOL, PRRT2, PTGR3, RAB3A, RANGRF, RLN2, RMND1, SDHAF4, SEZ6L, SIRT5, SPATA4, SYTL4, TAF3, TBC1D9, TCEAL1, TCEAL3, THAP10, TIGD4, TLE3, TMEM116, TMEM80, TRAM1L1, TRMT10A, TSG101, UGCG, ULK2, USP30, VAMP2, WBP2NL, WDR17, WDR19, WNT3, ZCWPW2, ZNF236, ZNF396

Column: 41598_2020_69905_MOESM5_ESM.xlsx-3_2-Unnamed_28
Caption: MIR205HG and PCAT18 in both cohorts (R > 0.3 p-value < 0.05) (Supplementary data **3.1**)  Supplementary Data 3
Genes (88): ANKRD24, ARMC12, ASB13, ASB16, ATP9B, ATPAF1, BBS4, BCL2, BTBD8, C11orf52, C12orf60, C1orf56, C5, CCNB3, CMC1, CPLX1, CYB5D2, DCPH1, DIS3L, EFCAB7, ESR1, FAM120C, FAM227B, FBXO43, GATA3, GDI1, GLS2, HDHD2, HSBP1L1, ICE2, LDOC1, LMNTD2, METTL27, MPI, MROH8, MRPS30, MTFR1L, MTHFD2L, MYCBPAP, MYL5, MYO18B, NICN1, NT5C3B, NT5M, NUDT6, OARD1, ODAD3, P4HTM, PCP2, PEX11G, PIGV, PLD6, POMGNT1, PRIMPOL, PRRT2, PTGR3, PXMP2, RAB3A, RANGRF, RLN2, RMND1, SEZ6L, SIRT5, SYTL4, TAF3, TBC1D9, TCEAL1, TCEAL3, TCEAL4, TCEAL6, THAP10, THTPA, TIGD4, TLCD3B, TLE3, TMEM80, TRAM1L1, UGCG, ULK2, VAMP2, WBP2NL, WDR17, WDR19, WNT3, ZNF396, ZNF594, ZNF76, ZNF839

Column: 41598_2020_69905_MOESM5_ESM.xlsx-3_2-Unnamed_32
Caption: MIR205HG and PCAT18 in both cohorts (R > 0.3 p-value < 0.05) (Supplementary data **3.1**)  Supplementary Data 3
Genes (70): ARL17A, ARL17B, ASB13, ASB16, ATP6V1F, BCL2, BTBD8, C12orf60, C17orf67, C17orf75, CGA, COQ10A, CREM, DSCAM, EFCAB7, EIPR1, EPHX4, ESR1, ETNK2, FARP2, G6PC3, GALK1, GATA3, GDI1, GLS2, HSBP1L1, IRF5, JPH1, KAT2A, LRRC49, MED13L, MRPS30, MYCBPAP, NDUFB9, NICN1, NT5M, NUDT6, OSR2, P4HTM, PIGV, POTEE, POTEF, POTEH, PRRT2, PTGR3, PXMP2, ROMO1, SGK3, SIRT5, SLC17A9, SLC47A1, SYTL4, TAF3, TBC1D9, TCEAL1, TEX14, TGIF2, THAP10, TIGD4, TLCD1, TLCD3B, TLE3, TMEM80, TRAM1L1, TYW2, UGCG, VAMP2, WNT3, ZNF396, ZNF517

Column: 41598_2020_69905_MOESM5_ESM.xlsx-3_3-Supplementary_table_3_3_Co-expression_patterns_of_three_lncRNAs_RNAs_up-regulated_with_mRNAs_in_Basal-like_Coefficient_is_correlation_Pearson
Caption: MIR205HG and PCAT18 in both cohorts (R > 0.3 p-value < 0.05) (Supplementary data **3.1**)  Supplementary Data 3
Genes (1877): A1BG, AAMDC, AARS1, AASS, ABCA10, ABCA6, ABCA8, ABCA9, ABCG2, ABHD12, ABLIM1, ACACB, ACBD6, ACKR1, ACSL4, ACSS2, ACTA1, ACTG1, ACTN1, ACTR3, ADAD2, ADAM33, ADAM8, ADAM9, ADAMTSL5, ADARB2, ADCY5, ADGB, ADH1A, ADK, ADO, ADPGK, ADPRH, ADPRS, ADRB3, ADRM1, AEBP2, AFF3, AGFG1, AGMAT, AGTPBP1, AGTRAP, AHCYL2, AHSA1, AIFM2, AK2, AK8, AK9, AKAP8L, ALDH16A1, ALDH18A1, ALDH1B1, ALDH1L2, ALDH3B1, ALDH8A1, ALDOC, ALOX5AP, ALPK2, AMELY, AMPD2, AMPD3, AMZ2, ANAPC16, ANKAR, ANKDD1B, ANKH, ANKHD1, ANKK1, ANKRD2, ANKRD26, ANKRD30A, ANKRD33B, ANKRD55, ANO8, ANPEP, ANXA11, ANXA4, ANXA5, AP2A1, APMAP, APOA5, APOBEC4, APOH, APOL6, AQP11, AQP9, ARHGDIA, ARHGDIG, ARHGEF16, ARL14, ARL15, ARL17A, ARL17B, ARL4C, ARL6IP6, ARMH4, ARPC4, ARPC5L, ARPP21, ARRB2, ARRDC2, ASB14, ASCC1, ASIC3, ASMT, ASPA, ASPDH, ASPHD1, ASS1, ASTN1, ASTN2, ATAD3A, ATG13, ATG2B, ATG3, ATP11C, ATP1B2, ATP2B3, ATP2C1, ATP6V0D1, ATP6V1B2, ATP6V1C2, ATP6V1G2, ATP7B, ATP8A2, ATP8B2, ATP9B, AURKAIP1, AVEN, B2M, B3GALNT2, B3GNT6, B4GALT5, BACE2, BAG1, BASP1, BATF2, BBS5, BBS7, BCAS3, BCAT1, BCDIN3D, BCL2L11, BCL7B, BCLAF3, BCOR, BEND2, BET1L, BIN2, BLMH, BMAL2, BMI1, BMP6, BNIPL, BOP1, BPIFB6, BPTF, BRI3, BRINP3, BRSK1, BTG4, BTN3A1, BTN3A2, C10orf71, C11orf24, C11orf42, C11orf68, C12orf60, C12orf75, C17orf75, C17orf78, C19orf44, C19orf73, C1QTNF8, C1R, C1RL, C1S, C1orf198, C2, C22orf15, C22orf39, C2orf80, C2orf81, C5AR1, C5orf46, C5orf63, C8orf33, C8orf34, C8orf76, CA14, CACHD1, CACNA2D2, CACNA2D3, CADM2, CALB2, CAMK2G, CAMK2N1, CAMTA2, CANT1, CAP1, CAPG, CAPN11, CAPZA2, CAPZB, CASKIN1, CASP3, CASQ2, CATIP, CATSPER3, CBL, CCDC148, CCDC182, CCDC30, CCDC33, CCDC39, CCDC6, CCDC60, CCDC62, CCDC7, CCDC71L, CCDC74A, CCDC85B, CCDC9B, CCER2, CCL14, CCL20, CCL4, CCL5, CCNG1, CCNQ, CD14, CD151, CD163, CD300A, CD300C, CD33, CD47, CD58, CD82, CD96, CDADC1, CDC26, CDC27, CDC42EP1, CDC42EP4, CDC42SE2, CDH3, CDHR4, CDHR5, CDK18, CDK20, CDKN2B, CDS2, CDV3, CDX2, CDY1, CDY1B, CEACAM7, CEBPB, CELA3B, CEMP1, CENPC, CENPVL2, CERKL, CERS4, CES3, CFAP141, CFAP144, CFAP210, CGB1, CHAC1, CHIA, CHMP4C, CHMP6, CHPF, CHRDL1, CHRM4, CHRNA3, CIMAP1C, CIMIP5, CIMIP6, CISD1, CITED1, CITED4, CLASP2, CLCN4, CLCNKB, CLDN17, CLDN2, CLDN23, CLEC18B, CLEC2B, CLEC4A, CLEC4F, CLEC5A, CLEC9A, CLIC1, CLIC3, CLK1, CLK4, CMAS, CMBL, CMPK1, CMTM2, CMTM3, CMTM4, CMTM6, CMTM7, CNDP2, CNRIP1, CNTN3, COG3, COL20A1, COMMD2, COMMD5, COQ7, CORO1A, CORO2B, COTL1, COXFA4L3, CP, CPA4, CPB1, CPEB2, CPLX4, CPSF6, CPTP, CRABP1, CRHR2, CRLF2, CRTC1, CRY2, CRYAA, CRYM, CRYZL1, CSF1, CSK, CSNK1A1L, CST2, CSTB, CTCFL, CTR9, CTRB1, CTRB2, CTSA, CTSB, CTSL, CTSW, CTSZ, CTTNBP2NL, CTXN1, CUL1, CUL9, CXCL1, CXCL16, CXCL3, CXCL8, CXCR6, CYB561A3, CYB5R2, CYBA, CYP24A1, CYP27A1, CYP2A7, CYP2B6, CYP2U1, CYP3A7, CYP4A22, CYP4F12, CYP4X1, CYP4Z1, CYREN, CYRIA, CYTH1, CYTH2, CYTIP, CYTL1, DAG1, DAZ2, DAZ3, DAZ4, DCAF12L1, DCAKD, DCBLD1, DCDC1, DCHS2, DCST1, DCTD, DDN, DDX19B, DDX21, DDX5, DDX54, DEMA1, DENND3, DERA, DESI1, DFFA, DGKH, DGKI, DGKZ, DHPS, DHX34, DIMT1, DIPK1B, DISP1, DLX1, DLX3, DNAH11, DNAI3, DNAJA1, DNAJB12, DNAJC19, DNAJC22, DNAJC25, DNAJC27, DNAJC3, DNAJC6, DNMBP, DOC2B, DOCK6, DPRX, DRAM1, DRC10, DRC12, DRD2, DRD4, DRP2, DSC2, DSE, DSP, DTX1, DTX3, DTX3L, DUS1L, DYNC1I2, DYNC2I2, DZANK1, E2F4, EBLN2, ECEL1, ECHDC2, ECPAS, ECSCR, EDEM2, EEF1B2, EEF1G, EFCAB5, EFEMP1, EFHC1, EFNA5, EGLN1, EIF2A, EIF2B5, EIF4A3, EIF4ENIF1, ELAVL2, ELF4, ELFN2, ELMO3, ELOVL2, ELP6, EMILIN2, ENO1, ENO4, EOGT, EPB41, EPHA2, EPM2AIP1, EPS15L1, EPSTI1, ERBB4, ERCC5, ERICH6B, ERRFI1, ESRRA, ESYT1, ESYT2, ESYT3, ETV1, ETV6, ETV7, EVA1C, EVPL, EXOC2, EXOC3L4, EXT1, EYA1, EZHIP, F13B, FADS3, FAIM, FAM13A, FAM153A, FAM168B, FAM178B, FAM180B, FAM187B, FAM221A, FAM221B, FAM25A, FAM3C, FAM91A1, FANCM, FAR1, FARP2, FAS, FBLIM1, FBXL2, FBXL20, FBXO11, FBXO32, FBXO36, FBXO40, FBXO6, FBXW12, FBXW5, FCAR, FCER1G, FCGR1A, FCGR2A, FCGR2B, FCGR2C, FES, FGF8, FGFR1OP2, FGFR3, FGR, FIMP1, FITM2, FJX1, FKBP3, FLOT2, FLRT2, FLYWCH1, FMNL1, FMO5, FNDC1, FNDC9, FOSL1, FOXA1, FOXA3, FOXK2, FOXL2NB, FOXN3, FPGS, FPR1, FPR2, FRA10AC1, FRG1, FRMD1, FRMPD3, FSHB, FUCA2, FUNDC1, FURIN, FXYD5, GABBR2, GABRA4, GABRG3, GABRP, GALK1, GALNT8, GAMT, GARIN6, GARNL3, GATA2, GBP1, GBP4, GBP5, GBP6, GBP7, GCAT, GCH1, GCLM, GCNT1, GCNT2, GCSH, GDF9, GDPD1, GDPD2, GFOD1, GFPT2, GFRA2, GGACT, GGNBP2, GH2, GHR, GIT1, GJA4, GJB3, GJB5, GLCE, GLE1, GLIPR1L2, GLIPR2, GLIS1, GLRA2, GMEB1, GMIP, GMNC, GMPS, GNA15, GNAI3, GNG3, GNG5, GNG7, GNLY, GOLT1B, GP1BA, GPALPP1, GPAM, GPATCH2, GPATCH2L, GPATCH8, GPBP1, GPC3, GPD1, GPHN, GPR119, GPR157, GPR15LG, GPR171, GPR39, GPRASP2, GPRIN2, GPRIN3, GRAMD1B, GRIA1, GRIK4, GRIK5, GRINA, GSDMC, GSG1, GSTK1, GSTP1, GTF2F2, GTF2H1, GYG1, GYG2, GYPC, GZMA, GZMB, GZMH, HABP2, HAO2, HARBI1, HAVCR2, HBA1, HBA2, HBZ, HCCS, HDDC2, HECTD2, HELQ, HEMK2, HENMT1, HGD, HGH1, HGS, HHATL, HIBCH, HIF3A, HK3, HLA-A, HLA-B, HLA-C, HLA-DRB1, HLA-DRB5, HLA-E, HLA-F, HLA-G, HMGCS2, HNF4A, HNRNPH1, HOATZ, HOXB8, HOXC10, HOXC11, HOXC12, HOXC9, HOXD3, HPCA, HPR, HPRT1, HRH1, HS3ST5, HSD3B7, HSF1, HSF2, HSPA6, HTATIP2, HTN3, HTR1D, HTR3D, HYOU1, ICA1L, ICAM1, ICMT, IDO1, IER3IP1, IER5, IFNAR2, IFT27, IFT88, IGF2BP2, IGFBP3, IL15, IL17RD, IL18RAP, IL19, IL22RA2, IL2RA, IL3, IL32, IL33, IL34, IL6, IL7R, INKA1, INPP5J, IPMK, IPPK, IQCF1, IQCF5, IQCN, IRAK1, ISCA1, ITGAE, ITGAM, ITGB2, ITGB7, ITGB8, ITIH4, ITPRID2, IYD, IZUMO2, JOSD2, JPH1, JPH4, JRKL, KANSL1, KAT7, KAT8, KCMF1, KCNH6, KCNIP2, KCNJ13, KCNK1, KCNK10, KCNK9, KCNMB1, KCNMB3, KCNS1, KCTD19, KCTD3, KCTD5, KCTD6, KDELR3, KDM2B, KDM8, KHDRBS2, KIAA2013, KIF6, KIFC3, KIN, KIR2DL1, KIR2DL3, KIR2DL4, KIR3DL3, KIZ, KL, KLHDC7B, KLHL20, KLHL30, KLHL41, KLLN, KLRC1, KLRC3, KLRD1, KNDC1, KPNA4, KPTN, KRT7, KRT71, KRT73, KRT81, KRT83, KRT84, KRT85, KRT86, KRTAP1-4, KRTAP10-3, KRTAP12-1, KRTAP12-2, KRTAP16-1, KRTAP19-6, KRTAP26-1, KRTAP3-1, KRTAP4-1, KRTAP4-12, KRTAP4-9, KRTAP9-4, KRTCAP3, L1CAM, LAIR2, LALBA, LAMB4, LAMC2, LAPTM5, LAT2, LCE2A, LCN8, LDHD, LDOC1, LEF1, LELP1, LGALS1, LGALS3BP, LGI3, LGR5, LHCGR, LIG3, LIMD1, LIMK1, LIMS1, LIMS3, LIPE, LMBRD2, LMX1A, LONRF2, LPCAT4, LPGAT1, LPIN1, LPO, LRCH2, LRFN4, LRG1, LRRC25, LRRC37A, LRRC37A2, LRRC37A3, LRRC46, LRRC61, LRRC8C, LRRK1, LRRN3, LRRTM2, LRRTM3, LUC7L3, LUZP2, LXN, LY6E, LY6G6F, LYN, LYPD1, LYPD5, LYSMD2, M6PR, MAB21L1, MAEA, MAF1, MAFG, MAGEB17, MAGT1, MAL2, MALRD1, MAML3, MAMSTR, MAOA, MAP1LC3A, MAP2K4, MAP4K5, MAP7D1, MAPT, MARCO, MAST3, MCAM, MCF2, MCM9, MCTP2, MDFIC, ME2, MEAK7, MED16, MED25, MERTK, MET, METRNL, MEX3C, MFHAS1, MFNG, MFSD12, MFSD6L, MGAT4B, MGAT5, MGST1, MICU2, MIER1, MIER2, MIF, MINAR2, MIPOL1, MKS1, MKX, MLANA, MLF1, MMP1, MMP12, MMP16, MMP19, MMP26, MMP7, MOB3B, MOB3C, MOCOS, MOGAT3, MOK, MORC4, MPC1L, MPHOSPH8, MPL, MPP2, MPZL2, MRAS, MRPL12, MRPL13, MRPL15, MRPL3, MRPS33, MRPS34, MRTFA, MRTO4, MSANTD3, MSI2, MSLN, MSR1, MST1, MSTN, MT1B, MT1E, MT1F, MT1G, MT1H, MT1M, MT1X, MT2A, MTAP, MTCH1, MTCH2, MTF1, MTHFD1L, MTMR11, MTX3, MUC16, MUC19, MUC21, MUC4, MUC7, MVB12A, MXRA7, MYC, MYCBPAP, MYL3, MYL4, MYO15A, MYO1E, MYO7A, MYOC, MYRIP, MYT1, MZF1, NAA16, NAALAD2, NAP1L3, NBEA, NCAM2, NCCRP1, NCF2, NCOA1, NCOA6, NCOR1, NDNF, NDRG2, NDST2, NECAP2, NEFL, NEK10, NEK9, NEURL1, NFE2, NFIL3, NFKB2, NFKBIE, NFX1, NGB, NIBAN2, NICN1, NINJ2, NIP7, NIPA1, NIPAL1, NISCH, NKG7, NKTR, NKX2-3, NLGN3, NLRP12, NLRP13, NLRP4, NMB, NMD3, NMI, NMRK1, NOB1, NOC2L, NOL9, NOLC1, NOP16, NOS1AP, NOX5, NPC2, NPLOC4, NPR3, NPY, NPY2R, NPY4R, NRBF2, NRG1, NRXN3, NSMF, NSUN2, NSUN6, NTAQ1, NTMT1, NTN1, NUBPL, NUMB, NUMBL, NXN, NXPE2, OBP2B, OCA2, OCM, OCM2, OGA, OMG, OPN3, OPTN, OR10G2, OR10W1, OR11H2, OR14A16, OR2H1, OR2K2, OR2L13, OR2L5, OR2Y1, OR4C16, OR4C46, OR4F6, OR51E2, OR52N1, OR52N5, OR5AN1, OR5AU1, OR6C75, OR6M1, OR9Q1, ORAI2, ORC2, ORM1, ORM2, ORMDL2, OSBPL7, OSGIN1, OSGIN2, OSM, OTOA, OTOL1, OTOS, OXSM, P2RY6, PABPC1L2B, PADI2, PADI4, PALM, PAN2, PAPOLB, PAPSS2, PAQR9, PARP12, PARP14, PATE1, PATL1, PBX3, PCARE, PCCA, PCDH11X, PCDH12, PCF11, PCSK1N, PCSK7, PCYT2, PDC, PDCD1LG2, PDE10A, PDE4DIP, PDE7A, PDIK1L, PDLIM2, PDXK, PDZK1, PEAR1, PELI2, PERP, PET100, PEX14, PEX5L, PFKP, PFN1, PGA5, PGK1, PGM2, PHC2, PHF5A, PHF7, PHGR1, PHKG1, PHOSPHO1, PHOX2A, PIEZO2, PIK3AP1, PIK3CD, PIKFYVE, PIN1, PIP, PIP4K2B, PIRT, PKD2L1, PKN1, PKNOX1, PKP1, PKP3, PLA2G15, PLA2G6, PLAU, PLAUR, PLBD1, PLCD4, PLEKHA2, PLEKHB2, PLEKHF1, PLEKHG4, PLEKHG6, PLEKHM2, PLG, PLIN1, PLK2, PLOD1, PLOD2, PLP2, PLS3, PLSCR1, PLTP, PLXNA2, PMEPA1, PML, PNISR, PNKD, PNKP, PNPLA3, PNPLA7, POFUT4, POLM, POLR1G, POLR3A, POR, POTEC, POTED, POTEE, POTEF, POTEG, POTEH, POTEI, POTEM, POU3F2, POU6F2, PPA1, PPBP, PPDPFL, PPIF, PPP1R14C, PPP1R17, PPP1R1B, PPP2R1A, PPP2R5A, PPP2R5B, PPP3CA, PPRC1, PPT2, PRAMEF19, PRDM1, PREPL, PRF1, PRG4, PRICKLE3, PRMT2IP, PRNP, PROB1, PROM1, PRPF31, PRR12, PRR22, PRR29, PRR35, PRRG4, PRRT1, PRRX2, PRSS12, PRSS16, PRSS35, PRSS57, PRTN3, PSAP, PSMA4, PSMA5, PSMB7, PSMB9, PSMC3, PSMD14, PSME2, PTBP3, PTCD2, PTCH2, PTGES, PTGFR, PTGS1, PTN, PTPN22, PTPN5, PTPRT, PTPRU, PTS, PTX3, PUS3, PUS7, PVR, PWWP2A, PWWP3B, PXDC1, QDPR, QTGAL, QTMAN, QTRT1, RAB12, RAB27A, RAB28, RAB31, RAB3A, RAB40B, RAB42, RAB9B, RABEP1, RAC3, RAI14, RALBP1, RALGAPA1, RAMP2, RAP1A, RASAL2, RASGEF1A, RASGRF1, RASSF4, RBM38, RBM45, RBMS1, RBMS2, RBMXL3, RBPJL, RCN1, RDH10, RDH12, RDH5, RECQL, REEP3, RELB, REN, RERGL, RETNLB, RFK, RFPL4AL1, RFTN1, RFX6, RGS22, RGSL1, RHBDF2, RHBDL1, RHEB, RHOF, RHOG, RHOJ, RHOT1, RHOV, RHPN2, RIBC1, RIIAD1, RIMS1, RIPK2, RIPPLY2, RIPPLY3, RITA1, RLN1, RNASE2, RND2, RNF114, RNF13, RNF150, RNF180, RNF20, RNF207, RNF43, RPA4, RPH3AL, RPL15, RPL22, RPL27A, RPL8, RPLP2, RPP25, RPS17, RPS6KA4, RPS6KA5, RPUSD1, RRAS2, RRS1, RUFY3, RUNX3, RYR1, S100A12, S100A16, S100A4, S100A8, S1PR2, S1PR3, SAA4, SAMD10, SAMSN1, SAR1A, SAXO4, SAXO6, SCAF1, SCN4B, SCNN1D, SCO2, SCP2, SCPEP1, SCRN2, SCRN3, SCTR, SDIM1, SEC61A2, SEL1L3, SEMA4D, SENP7, SERINC1, SERPINA6, SERPINB11, SERPINB8, SERPINB9, SESN1, SESN3, SETD2, SF3B1, SFRP1, SFTPC, SGPL1, SGTB, SH2B2, SH2D6, SH3GLB1, SHB, SHC2, SHE, SHISA8, SHPRH, SHROOM4, SIGLEC14, SIGLEC9, SIPA1L1, SIRPB2, SIRT7, SIX3, SLBP, SLC11A1, SLC13A2, SLC14A1, SLC15A3, SLC15A4, SLC16A1, SLC16A3, SLC18A1, SLC18A2, SLC1A3, SLC22A12, SLC22A14, SLC22A25, SLC22A9, SLC25A10, SLC25A19, SLC25A20, SLC25A22, SLC25A42, SLC25A43, SLC27A2, SLC2A1, SLC2A12, SLC2A14, SLC2A3, SLC2A5, SLC2A6, SLC30A7, SLC34A3, SLC35A2, SLC35C1, SLC36A4, SLC38A3, SLC38A5, SLC38A7, SLC38A8, SLC39A13, SLC39A14, SLC39A8, SLC3A2, SLC41A2, SLC52A2, SLC6A13, SLC6A17, SLC6A7, SLC6A9, SLC7A1, SLC7A13, SLC7A5, SLC7A6, SLC7A9, SLC8A1, SLC8B1, SLCO4C1, SLITRK1, SLITRK2, SLTM, SMARCA1, SMARCE1, SMIM12, SMIM20, SMIM29, SMIM7, SMPDL3B, SMS, SMYD3, SNAI1, SNAP47, SNAPC4, SNRNP70, SNRPA1, SNX1, SOCS3, SOD2, SOD3, SOWAHD, SOX1, SOX12, SOX13, SOX14, SOX5, SPAG4, SPANXN2, SPANXN5, SPATA20, SPATA6, SPECC1, SPEF2, SPINK13, SPINK4, SPINK8, SPINT1, SPMIP5, SPMIP6, SPP1, SPRR1B, SPRR2E, SPRYD7, SPSB1, SPTLC1, SRD5A1, SRGN, SRI, SRPRB, SSBP2, SSBP4, SSH1, SSPN, SSX7, ST14, ST6GALNAC5, STAC, STARD7, STEAP3, STK11IP, STK17B, STK38, STK38L, STK39, STMN4, STMP1, STOX2, STX11, STXBP4, SUGP2, SULT1A2, SULT4A1, SURF4, SWSAP1, SYN3, SYNGR3, SYNJ1, SYTL5, TAC1, TAF13, TAF1B, TAF5L, TAGLN2, TALDO1, TANC2, TAP1, TAP2, TAPBPL, TAS2R41, TATDN1, TBC1D1, TBC1D17, TBC1D32, TBR1, TBX2, TCEAL1, TCEAL6, TCEAL7, TCF12, TCF20, TCF21, TCF7L1, TCIRG1, TCN2, TDRD3, TDRD7, TECTA, TES, TEX14, TEX15, TEX261, TEX35, TFAM, TFCP2L1, TFPI2, TGFBI, TGM2, THEM6, THEMIS2, THPO, THRSP, THSD1, THSD7A, THSD7B, TIGD1, TIGD2, TIMCC, TIMMDC1, TIMP4, TJP2, TKT, TLCD1, TLCD4, TLE6, TLR1, TLR2, TLR6, TM4SF1, TM7SF3, TMED9, TMEFF2, TMEM100, TMEM127, TMEM131L, TMEM139, TMEM145, TMEM150C, TMEM168, TMEM170B, TMEM178B, TMEM232, TMEM235, TMEM255B, TMEM39B, TMEM43, TMEM51, TMEM54, TMEM65, TMEM81, TMEM95, TMPRSS15, TMPRSS3, TMPRSS5, TMPRSS7, TMSB10, TMTC4, TNFAIP2, TNFRSF10A, TNFRSF12A, TNFRSF1A, TNFRSF1B, TNFRSF21, TNFRSF9, TNIK, TNIP1, TNR, TNRC6A, TNRC6C, TOM1L2, TOMM40, TOMM6, TOR1B, TOR4A, TOX, TP53INP2, TP53TG5, TP73, TPD52L2, TPI1, TPRX1, TPSD1, TPST2, TRABD2B, TRADD, TRAF2, TRAF7, TRAK1, TRAPPC3, TRARG1, TRDN, TREM1, TRERF1, TRHDE, TRIM14, TRIM21, TRIM29, TRIM41, TRIM47, TRIM52, TRIM65, TRIM74, TRIP10, TRPV1, TSGA13, TSLIG3C, TSLP, TSNARE1, TSPAN14, TSPAN2, TSPAN4, TSPAN7, TSPO, TSPYL4, TSSK6, TTC14, TTC28, TTC6, TTC7A, TUBB4B, TUBG2, TULP2, TUT7, TVP23B, TXN, TXNDC16, TYMP, UAP1L1, UBAP1, UBAP2, UBASH3B, UBD, UBE2D1, UBE2E2, UBE2Q2, UBQLN1, UBR3, UGGT2, UGP2, ULK4, UNC13D, UNC93A, UPP1, UQCRQ, USP26, USP30, USP31, USP36, USP47, UTY, VAC14, VAMP3, VASN, VAV2, VCAM1, VCL, VEGFC, VGLL1, VLDLR, VN1R1, VPS13B, VPS26A, VPS41, VPS53, VPS8, VRK3, VSIG4, VWA7, VWA8, WARS1, WASHC2C, WBP2, WDR43, WDR45B, WDR5, WDR83OS, WNK2, WNT3A, WSCD1, WWTR1, XRN1, YARS1, YBX3, YJU2B, YPEL2, YTHDC1, ZBED4, ZBTB11, ZBTB2, ZBTB20, ZBTB37, ZBTB38, ZC2HC1A, ZC3H11D, ZC3H13, ZDHHC12, ZDHHC17, ZDHHC23, ZDHHC8, ZEB1, ZFC3H1, ZFHX4, ZFP14, ZFP2, ZFP92, ZFYVE16, ZKSCAN5, ZMYM2, ZNF114, ZNF134, ZNF135, ZNF136, ZNF160, ZNF177, ZNF185, ZNF20, ZNF207, ZNF211, ZNF25, ZNF256, ZNF280D, ZNF30, ZNF324, ZNF324B, ZNF329, ZNF333, ZNF335, ZNF337, ZNF346, ZNF347, ZNF350, ZNF385D, ZNF415, ZNF416, ZNF418, ZNF429, ZNF44, ZNF440, ZNF441, ZNF443, ZNF446, ZNF468, ZNF469, ZNF471, ZNF479, ZNF480, ZNF490, ZNF491, ZNF500, ZNF502, ZNF517, ZNF534, ZNF546, ZNF548, ZNF552, ZNF554, ZNF555, ZNF559, ZNF563, ZNF564, ZNF565, ZNF571, ZNF573, ZNF575, ZNF577, ZNF578, ZNF580, ZNF583, ZNF584, ZNF586, ZNF587, ZNF589, ZNF595, ZNF600, ZNF606, ZNF610, ZNF613, ZNF615, ZNF616, ZNF620, ZNF625, ZNF649, ZNF665, ZNF678, ZNF679, ZNF69, ZNF699, ZNF700, ZNF705G, ZNF709, ZNF729, ZNF746, ZNF749, ZNF761, ZNF763, ZNF764, ZNF766, ZNF77, ZNF772, ZNF776, ZNF782, ZNF790, ZNF791, ZNF805, ZNF808, ZNF81, ZNF814, ZNF823, ZNF83, ZNF835, ZNF836, ZNF841, ZNF846, ZNF865, ZNF875, ZNF99, ZPLD1, ZSWIM4, ZYX
